Paper: PMC2676877
Source: Rummagene, which extracts columns of genes from supplementary tables. Genes are given as human symbols even where the study used another organism, and not in the table's order.

Column: v1.xml-Table_I-Gene_symbol
Genes (10): BCL2, BCLAF1, CASP5, CD27, GADD45A, HRK, IGF1R, TNFRSF9, TNFSF10, TP73
